Paper: PMC11419829
Source: Rummagene, which extracts columns of genes from supplementary tables. Genes are given as human symbols even where the study used another organism, and not in the table's order.

Column: mmc5.xlsx-Cell_cycle_related_genes_449a-Unnamed_4
Genes (9): BCL6, CASP2, CCNE2, CDK6, E2F5, MAP2K1, MAP3K14, MAPK13, MDM4

Column: mmc5.xlsx-Cell_cycle_related_genes_449a-Unnamed_5
Genes (13): BCL2, CASP2, CCND1, CCNE2, CDC25A, CDK6, E2F3, E2F5, MAP2K1, MAPK13, MDM4, TP73, UBA7

Column: mmc5.xlsx-Cell_cycle_related_genes_449a-Unnamed_6
Genes (20): BCL2, BCL6, CASP1, CASP2, CASP5, CASP7, CCNB1, CCND1, CCND2, CCNE2, CDC25A, CDK6, E2F1, E2F3, E2F5, MAP2K1, MAPK13, MDM4, TP73, UBA7

Column: mmc5.xlsx-Targets_from_miRDB_449a-HCN3
Genes (884): ABCD1, ABR, ABTB3, ACBD3, ACE, ACSL1, ACSL4, ACSM2A, ACTL10, ACVR2B, ADAM10, ADAM12, ADAM22, ADAMTS2, ADCY5, ADD2, ADGRG2, ADIPOR2, ADO, ADRA1D, AFAP1L1, AFF4, AGO4, AGTR1, AGTRAP, AHCYL2, AK3, AK4, AKAP13, AKAP6, AKAP7, AKIP1, ALCAM, ALDOA, ALG13, ALS2CL, AMER1, AMER2, AMOTL1, ANHX, ANK2, ANK3, ANKRD36C, ANKRD52, ANKS1A, ANP32A, ANXA11, AP1B1, AP1S2, AP4B1, AR, AREG, ARHGAP1, ARHGAP26, ARHGAP44, ARHGDIB, ARHGEF3, ARHGEF33, ARID4A, ARID4B, ARL8B, ARPP19, ARSB, ASB1, ASB4, ASIC2, ASPHD2, ASPNAT, ASTN1, ATG4B, ATG5, ATG9A, ATMIN, ATP13A4, ATP5IF1, ATP6V0B, ATP6V1C1, ATP6V1E1, ATRNL1, ATXN1L, ATXN7, ATXN7L3, AXL, B3GALNT1, BAZ2A, BCAN, BCL11B, BCL2, BCL2L13, BCL6, BCO2, BEST1, BMP3, BNC2, BRINP1, BRPF3, BTBD18, C14orf132, C1orf74, C2CD4A, C3orf70, C5orf24, CA10, CA7, CACHD1, CACNA1C, CACNA1E, CACNA2D2, CACNB3, CALCB, CALCR, CAMK4, CAMLG, CAMSAP1, CAMTA1, CAP1, CAPN6, CASP2, CBFA2T3, CBFB, CBLN4, CBX3, CCDC50, CCDC85A, CCL22, CCN5, CCND1, CCNE2, CCNJL, CCR1, CD200, CD47, CDC23, CDC25A, CDH11, CDH13, CDH4, CDH9, CDIP1, CDK6, CDKL2, CDS2, CELF3, CERS6, CFAP251, CFAP418, CHD1, CHM, CHMP7, CHST13, CHST3, CLCN3, CLDN18, CLIC5, CLIP3, CLOCK, CNOT6, CNOT6L, CNTN2, CNTN3, CNTNAP1, CNTNAP2, COL12A1, COL26A1, COL4A4, COL5A2, COMMD9, COPZ1, CORO1C, CORO2A, CPD, CPEB3, CPLX2, CPSF6, CR2, CRACDL, CRB3, CREB3L1, CREB3L2, CRHR1, CRY2, CSF1R, CSNK1G1, CSRNP3, CTDSP2, CTDSPL, CTNND2, CUEDC1, CWC25, CXCL10, CYREN, DAAM1, DAB2IP, DAG1, DAGLA, DAPK2, DCAF7, DCP1A, DCX, DDX17, DGAT1, DGKH, DGKZ, DIXDC1, DLL1, DMAC2L, DMWD, DNAJB1, DNAJC16, DNAJC24, DNM1L, DNM3, DNMBP, DOCK3, DORIP1, DPH6, DPP3, DPYSL4, DUOXA1, DYRK2, E2F3, E2F5, ECE1, EDAR, EDEM3, EEF2K, EFNB1, EI24, EIF1AD, EIF2S2, ELL2, ELMOD1, EMC1, EME1, EML5, ENAM, EPHA4, EPN2, EPS15L1, ERC1, ERGIC1, ERICH1, ERLIN1, ESYT3, ETV6, EVI5L, F2RL2, FAM107A, FAM117B, FAM120AOS, FAM131B, FAM162B, FAM167A, FAM219A, FAM76A, FAT3, FAT4, FBXO10, FBXO16, FBXO30, FBXW10B, FCSK, FGD6, FGF23, FKBP1B, FLOT2, FMO5, FNDC3B, FOSB, FOSL1, FOXJ2, FOXN2, FOXN3, FOXP1, FOXP2, FRA10AC1, FRK, FRMD5, FUCA2, FUT8, FUT9, FXYD2, FXYD6-FXYD2, FYRD1, GAB1, GABRA3, GALNT7, GARIN1B, GAS1, GATA3, GATAD2B, GATC, GBP5, GCH1, GFRA1, GIMAP6, GINS3, GLCE, GLP1R, GLRX5, GMFB, GMIP, GMNC, GNAI2, GNAO1, GNAQ, GNPDA1, GOLPH3, GOLPH3L, GP5, GPR107, GPR12, GPR156, GPR158, GPR22, GPR85, GPSM2, GREM2, GRID1, GRM7, GSDMB, GSE1, GYPE, H6PD, HDAC1, HERC6, HGH1, HK1, HMGCS1, HNF4A, HPCAL4, HPSE, HS2ST1, HSBP1, HSPA1B, HTR2C, HTRA1, HYAL3, HYCC2, ICOSLG, IGF2BP3, IGFBP3, IGSF1, IGSF3, IKBKE, IL21R, IL2RB, IL6R, ILDR2, INA, INF2, INHBB, INKA2, INPP5K, IQGAP3, IRAK2, IRAK3, IRF2BP2, IRGQ, ISY1, ISY1-RAB43, ITCH, ITSN1, JADE2, JAG1, JAKMIP1, JCAD, JMJD1C, JPH1, JRK, KALRN, KCNA2, KCNA6, KCNH7, KCNK3, KCNQ3, KDM5D, KDM7A, KIAA0825, KIAA1210, KIAA1217, KIF17, KIT, KITLG, KLF12, KLF17, KLF2, KLF4, KLHDC8B, KLK13, KLRC4-KLRK1, KLRD1, KLRK1, KMT2D, KMT5B, KRI1, KRT74, KY, LARP4B, LCLAT1, LCORL, LDAH, LDHA, LEF1, LELP1, LGI1, LGR4, LHX2, LILRA1, LIMD2, LIN28B, LMAN1, LMAN2L, LMBR1L, LMTK3, LNPK, LOXL3, LPAR2, LPIN3, LPO, LRPAP1, LRRC40, LRRC46, LRRC55, LRRFIP1, LRRTM2, LYPLAL1, LYSET, LYST, LZTS2, LZTS3, MAGT1, MAP2K1, MAP2K3, MAP3K14, MAP7D3, MAPRE2, MAPT, MARCKS, MBLAC1, MBP, MC2R, MCFD2, MCIDAS, MCTP1, MDM4, MED8, MET, METAP1, METTL4, MEX3C, MFSD12, MGAT4A, MGAT5B, MID1, MIDEAS, MIER2, MIER3, MIGA2, MLLT1, MLLT3, MMAB, MMP25, MOAP1, MON2, MPP2, MPPED2, MPV17L2, MRPL10, MRPL52, MS4A2, MSL2, MSTN, MTA2, MTCL2, MTHFR, MTMR10, MTMR12, MTMR4, MTMR9, MYB, MYCN, MYH9, MYNN, MYO1C, MYOCD, MYRF, MYRIP, MYT1, NAGPA, NAPEPLD, NAV1, NAV3, NCDN, NCEH1, NDST1, NDUFC2-KCTD14, NECTIN1, NETO1, NFATC4, NFE2L1, NISCH, NKTR, NMUR1, NOL10, NONO, NOS1AP, NOTCH1, NOTCH2, NPNT, NR4A2, NRIP3, NRN1, NRXN2, NSD1, NUMBL, NUP43, OAZ2, OLFML1, OLIG3, OPN4, OR2H1, ORAI3, ORMDL3, OSGIN2, OXSR1, P2RY14, PACS1, PALM2AKAP2, PAPPA, PAQR7, PAX5, PAX8, PCSK7, PDCD4, PDE4B, PDE7B, PDGFRA, PDXK, PEA15, PEAK1, PEG10, PER2, PEX5L, PFKM, PGAP4, PGF, PGM1, PGRMC2, PHF24, PID1, PIP4P2, PIP5K1A, PITPNC1, PKIA, PKP4, PLA2G15, PLAG1, PLCB1, PLCG1, PLEKHH2, PLEKHM3, PLET1, PLN, PLOD1, PLPBP, PLPP5, PLXNA2, PMF1, PNOC, POFUT4, POGZ, POLR2F, POU2F1, POU3F3, PPARGC1B, PPDPFL, PPFIA1, PPM1A, PPM1L, PPM1M, PPP1R10, PPP1R11, PPP1R14D, PPP1R16B, PPP1R3E, PPP1R8, PPP2R3A, PPP2R5A, PPP3R1, PPP4R2, PRDM11, PREB, PRKACB, PRKAG1, PRKCB, PRKCQ, PRKD1, PROX1, PRR11, PRR3, PSMD5, PTGIS, PTPN11, PTPN2, PTPN4, PTPRJ, PTPRM, PURB, PVR, PXDC1, RAB21, RAB3B, RAB43, RAD23B, RAD9B, RALGDS, RALGPS1, RALGPS2, RALY, RANBP10, RAP1GDS1, RARB, RASGEF1C, RASL12, RBBP5, RBMS2, RCAN1, RDH11, RECK, RELN, RETREG1, RFX3, RGS17, RHOBTB3, RHOJ, RIMS3, RNASEL, RNF128, RNF144B, RNF170, RNF213, RNF38, RNF44, ROCK1, RORA, RPGRIP1L, RPL15, RPRD1B, RPS6KA4, RPS6KL1, RRAGC, RRAS, RSPO4, RTF1, RTL6, RTL8A, RTN4, RTN4RL1, RUFY2, RUSF1, RXFP1, RXYLT1, S1PR2, S1PR3, SACK1A, SAMD12, SAR1A, SATB1, SATB2, SC5D, SCML2, SCN1A, SCN2A, SCN2B, SCNN1G, SDK2, SDR9C7, SEC16A, SEC61A1, SEMA4B, SEMA4C, SEMA4F, SERPINE1, SERPINF2, SF3B3, SFT2D1, SFT2D3, SGPP1, SGSM2, SGTA, SH3PXD2A, SH3PXD2B, SHANK3, SHISA7, SHISAL1, SHKBP1, SHOC2, SIDT1, SIDT2, SIPA1, SIRPB1, SIRT1, SLC10A2, SLC12A2, SLC25A27, SLC25A35, SLC25A44, SLC27A4, SLC2A4RG, SLC2A8, SLC30A3, SLC35G2, SLC37A3, SLC38A12, SLC44A2, SLC4A7, SLC6A1, SLC6A17, SLC7A2, SLCO2A1, SLCO3A1, SLIT3, SMAD4, SMCO1, SMIM15, SMIM24, SMPD1, SNAI1, SNTB2, SNX12, SNX15, SNX17, SNX4, SNX9, SOCS7, SPEN, SPICE1, SPRED1, SPRN, SPRY3, SPSB4, SRC, SRPRA, SSX5, STAB2, STING1, STK32A, STK35, STK38L, STRAP, STRN3, STX17, STX1A, SUCO, SULT1C4, SURF4, SVIL, SVOP, SWAP70, SWT1, SYNC, SYNJ1, SYT1, SYT4, SYT9, SZRD1, TAF4B, TAF5, TAL2, TANC2, TASOR, TBC1D2B, TBCK, TBL1XR1, TCF7, TDRD6, TENT5A, TEX264, TFCP2L1, TGFBRAP1, TGIF2, THSD4, TM9SF3, TMCC3, TMEM109, TMEM130, TMEM164, TMEM184B, TMEM200B, TMEM234, TMEM250, TMEM255A, TMEM273, TMEM35A, TMEM59L, TMEM72, TMEM74, TMEM79, TMSB10, TMTC3, TNFSF14, TNRC18, TNRC6B, TOB2, TOX, TP53INP2, TP73, TPCN2, TPD52, TPD52L3, TPPP, TRANK1, TRIM67, TRIQK, TSEN15, TSN, TTC19, TUBGCP3, TULP1, TWIST2, UBE2QL1, UBL4A, UBN2, UBP1, UCK2, UCN2, UCP3, UHRF2, ULBP2, UNC13C, USF1, USP24, USP31, USP54, UTY, VAMP2, VAT1, VCL, VPS37B, VPS4A, VTCN1, VWA5B2, WAC, WASF1, WDCP, WDR77, WIPI2, WSCD2, XBP1, XIRP1, XPO5, XYLT1, YKT6, YTHDC1, YY1, ZBTB20, ZBTB46, ZBTB9, ZC3H4, ZCCHC17, ZDHHC15, ZDHHC16, ZDHHC17, ZDHHC23, ZFHX4, ZFP41, ZFTA, ZHX2, ZMYM4, ZMYM5, ZMYND11, ZNF16, ZNF281, ZNF282, ZNF304, ZNF530, ZNF551, ZNF641, ZNF644, ZNF844, ZNFX1, ZSCAN29, ZYG11B

Column: mmc5.xlsx-TargetScan_449a-MDM4
Genes (739): AAGAB, ABR, ABRAXAS2, ABTB3, ACBD3, ACOT11, ACSL1, ACSL4, ACTR1A, ACVR2B, ACVRL1, ADAM10, ADAM11, ADAM22, ADAT2, ADCY5, ADD2, ADGRG2, ADGRL1, ADIPOR2, ADK, ADO, AFF3, AFF4, AGAP2, AGO4, AGTRAP, AHCYL2, AIDA, ALCAM, ALDOA, AMER1, AMER2, ANK2, ANK3, ANKRD52, ANKS1A, ANP32B, AP1B1, AP3S2, APH1A, AREG, ARHGAP1, ARHGAP26, ARHGAP36, ARHGAP44, ARID4A, ARID4B, ARPC4-TTLL3, ARPIN-AP3S2, ARPP19, ARSJ, ASB1, ASIC2, ASPHD2, ATG4B, ATG9A, ATMIN, ATOH1, ATP1A2, ATXN7, ATXN7L1, ATXN7L3, ATXN7L3B, AXL, B3GAT1, B4GALT2, BAZ2A, BCL11B, BCL2, BCL2L13, BCL9L, BMP3, BMP8B, BNC2, BRINP1, BRPF3, C1QL3, C22orf23, C2CD4A, C3orf70, C6orf120, CA7, CACNA1E, CACNA2D1, CACNA2D2, CACNB1, CACNB3, CACNG2, CADM4, CALCR, CALN1, CAMK4, CAMSAP1, CAPN5, CAPN6, CASP2, CASTOR2, CBFA2T3, CBFB, CCDC85A, CCDC88A, CCND1, CCNE2, CD47, CDC25A, CDC37, CDH4, CDIP1, CDK6, CDKN1C, CDS2, CELF3, CERS4, CERS6, CES4A, CFAP418, CHD1, CHMP7, CHST12, CLCN3, CLOCK, CNOT6, CNOT6L, CNTD1, CNTN2, CNTNAP1, CNTNAP2, COL12A1, COPS7B, CORO1C, CPD, CPEB2, CPLX2, CR2, CREB3L1, CREB5, CREBRF, CRHR1, CRTC1, CSF1R, CSMD1, CSNK1G1, CTDSP2, CTDSPL, CTNND1, CTNND2, CTRC, CTTNBP2NL, CUEDC1, CYB561D1, DAAM1, DAB2IP, DAGLA, DBNL, DCAF11, DCAF7, DCP1A, DCX, DDX17, DGKH, DGKI, DGKZ, DHRS13, DIPK2A, DIXDC1, DLL1, DMAC2L, DMWD, DNAH3, DNAJB1, DNAJC16, DNAJC24, DOCK3, DOK6, DORIP1, DPYSL4, DRC7, DSEL, E2F3, E2F5, EEA1, EHD4, ELL2, ELMOD1, EMC3, EML5, EMX1, EPN2, ERC1, ERGIC1, ERN1, ERP44, ESRRA, ESYT3, EVI5L, EVX2, F2RL2, FAM117B, FAM131B, FAM133A, FAM167A, FAM76A, FAM81A, FAT2, FAT3, FAT4, FBXO10, FBXO30, FBXO41, FGD6, FKBP1B, FKBP9, FLOT2, FNDC3B, FNDC8, FOSB, FOSL1, FOXG1, FOXJ2, FOXN2, FOXN3, FOXP1, FOXP2, FRK, FRMD4A, FRMD5, FUT8, FUT9, FXYD2, G3BP1, G6PC3, GAB1, GABBR2, GABRA3, GABRB1, GALNT10, GALNT7, GAS1, GATAD2B, GCH1, GDAP1L1, GFRA1, GHDC, GIGYF1, GK5, GLCE, GLRA3, GMFB, GMNC, GNAI2, GNAO1, GNAQ, GOLPH3L, GORASP2, GPC6, GPR12, GPR158, GPR22, GPR26, GPR85, GPX8, GRAP2, GREM2, GRHL2, GRHPR, GRID1, GRIN2B, GRM7, GSG1, HCFC2, HCN3, HDAC1, HECW2, HK1, HMGB1, HNF4A, HNF4G, HNRNPA1, HOOK3, HOXA13, HPX, HS2ST1, HSBP1, HSPA1B, HTR2C, HYCC2, IGFBP3, IGSF1, IKZF1, IL6R, INA, INHBB, INO80, INPP5K, IPO11, IQGAP3, IRF2BP2, ISY1-RAB43, ITGB8, ITSN1, JADE2, JAG1, JAKMIP1, JCAD, JMJD1C, JPH3, KCND3, KCNH7, KCNK3, KCNN3, KCNQ3, KCTD16, KDM7A, KIAA0753, KIAA1210, KIAA1217, KITLG, KLC2, KLF4, KLF7, KLHDC8A, KMT2D, KREMEN1, LCMT2, LDHA, LEF1, LGI1, LGR4, LHX2, LHX9, LIMD2, LIN28A, LIN54, LMAN1, LMAN2L, LMBR1L, LMNB2, LMTK3, LONRF3, LOXL3, LPAR2, LRRC40, LRRC55, LRRC7, LRRTM2, LYPLAL1, LYSET, LZTS3, MAGT1, MAP1A, MAP2K1, MAP4K4, MAPT, MARCHF8, MAZ, MBD6, MCFD2, MCIDAS, MCTP1, MET, METAP1, MFSD6, MGAT4A, MGAT5B, MIDEAS, MIGA2, MINAR1, MLEC, MLLT1, MLLT3, MMAB, MON2, MPP2, MPPED2, MRAS, MRPL3, MRPL52, MSANTD3-TMEFF1, MSL2, MTA2, MTCL1, MTMR9, MTUS1, MYADM, MYCN, MYH9, MYO18A, MYOCD, MYRIP, NAA50, NABP1, NAPEPLD, NAV1, NAV3, NCEH1, NCOA1, NDC1, NDST1, NECTIN1, NEDD4L, NEK9, NETO1, NEUROD2, NFE2L1, NMT2, NOS1AP, NOTCH1, NOTCH2, NPNT, NR4A2, NRIP3, NRN1, NRXN2, NSD1, NUMBL, ONECUT2, ORAI3, ORMDL3, OSGIN2, OTUD3, OTUD7A, OXSR1, PACS1, PAG1, PALLD, PAN3, PAOX, PARD6B, PARP15, PARP8, PAX5, PCDH1, PCNX1, PDCD4, PDE3A, PDE4B, PDE7A, PDE7B, PDGFRA, PDK3, PDXK, PEA15, PEAK1, PEG10, PER2, PEX5L, PGAP2, PGAP4, PGF, PGM1, PGRMC2, PHF19, PIP4P2, PIP5K1A, PITPNC1, PITPNM2, PKIA, PKP4, PLA2G15, PLAG1, PLCG1, PLEKHH2, PLOD1, PNOC, PODXL, POFUT1, POFUT4, POGZ, POLR3H, POMGNT1, POU2F1, POU3F3, PPARGC1B, PPFIA1, PPM1A, PPM1L, PPP1R10, PPP1R11, PPP1R16B, PPP2R3A, PPP3R1, PPP4R2, PPP6C, PREB, PRKACB, PRKD1, PROX1, PRPF38B, PRRG3, PSD3, PTCHD1, PTPN4, PTPRD, PTPRM, PURB, QNG1, RAB11FIP4, RAB21, RAB43, RAB4A, RAE1, RALGDS, RALGPS1, RALGPS2, RALY, RANBP10, RAP1GAP, RAP1GDS1, RARB, RASGRP4, RBCK1, RCAN1, RDH11, RELN, RET, RFX3, RGMB, RGS17, RGS7BP, RHOV, RIC8B, RIMS3, RNF152, RNF213, RNF34, RNF44, ROCK1, RORA, RPS6KA4, RPS6KL1, RRAGC, RRAGD, RRAS, RSPO4, RTF1, RTN4RL1, RWDD1, SAMD12, SAR1A, SATB1, SATB2, SBK1, SCML2, SCN1A, SCN2B, SDHC, SDK2, SEC16A, SEH1L, SEMA4B, SEMA4C, SEMA4F, SEMA5B, SEPTIN3, SERPINE1, SERPINF2, SGPP1, SGSM2, SGTA, SHANK3, SHE, SHISA7, SHKBP1, SHOC2, SIDT1, SIDT2, SIPA1, SIX3, SLC12A2, SLC23A3, SLC25A27, SLC27A4, SLC2A4RG, SLC30A3, SLC38A12, SLC44A2, SLC4A5, SLC4A7, SLC5A3, SLC6A1, SLC6A17, SLC7A2, SLC7A6, SLC8A1, SLCO3A1, SMAD4, SMIM15, SMIM30, SMTNL2, SNAP25, SNAP29, SNTB2, SNX12, SNX15, SNX30, SOCS4, SOX4, SP2, SPCS2, SPEN, SPOUT1, SPRED1, SPRN, SPRY1, SPRY3, SPTBN2, SRPRA, SRR, ST8SIA3, STAC2, STK38L, STRN3, STX17, STX1A, SUPT6H, SURF4, SVIP, SVOP, SYNJ1, SYT1, SYT9, SYVN1, SZRD1, TAF4B, TAF5, TANC2, TANGO2, TASOR, TBC1D13, TBC1D25, TBC1D30, TBCK, TBL1XR1, TCF12, TENT5A, TFCP2L1, TFDP2, TGFBRAP1, TGIF2, THAP1, THRA, THSD4, THTPA, TM7SF3, TM9SF3, TMCC3, TMED8, TMEFF1, TMEM109, TMEM126B, TMEM134, TMEM164, TMEM184B, TMEM200B, TMEM216, TMEM25, TMEM250, TMEM255A, TMEM52B, TMEM97, TMOD2, TMUB2, TNKS, TNPO3, TNRC18, TNRC6B, TOB2, TOM1, TOX, TP73, TPD52, TRAFD1, TRANK1, TRARG1, TRIM13, TRIM41, TRIM44, TRIM67, TRPM3, TSLIG2, TSN, TSPAN14, TSPAN18, TTC19, UBE2G1, UBN2, UBP1, UCK2, UHRF2, UNC13C, UNC45A, UQCC6, USF1, USP24, USP31, VAMP2, VAT1, VCL, VPS37A, VPS37B, VPS4A, VTI1B, VWA5B2, WAC, WASF1, WDR37, WDR91, WHAMM, WNT1, WSCD2, WTAP, XPO5, XYLT1, YTHDC1, YY1, ZBTB20, ZBTB46, ZC3H12B, ZC3H4, ZCCHC17, ZDHHC16, ZDHHC17, ZDHHC23, ZER1, ZFHX4, ZIC5, ZMYM4, ZNF207, ZNF275, ZNF281, ZNF282, ZNF304, ZNF423, ZNF579, ZNF593, ZNF641, ZNF644, ZSCAN29
